Paper: PMC12652806
Source: Rummagene, which extracts columns of genes from supplementary tables. Genes are given as human symbols even where the study used another organism, and not in the table's order.

Column: ijms-26-10920.nxml-Table_1-Primer
Genes (8): ACAN ADAMTS5 COL1A1 COL2A1 GAPDH MMP13 MMP3 SOX9
